Source: Rummagene, which extracts columns of genes from supplementary tables. Genes are given as human symbols even where the study used another organism, and not in the table's order.

Genes (7): TFG, GAPDH, SKP1, LIPC, VIM, FBXO45, TP53
Column: mmc2.pdf-0-Name

Genes (1104): PSMC3, SCAMP4, ADAR, CDC42, INTS7, SCD, PGAM1, CUL3, GNA13, RDH11, LSM7, FANCI, CD44, MAP2K1, CFL1, ANXA1, SLC38A7, MGST1, DYNLRB1, RHOT1, RPL10, ABCF2, TTYH3, PRKAR1A, SNAP23, KIFC1, SNRPD3, DYNLL1, NACA, COX5B, STEAP3, KRT18, PTMA, HNRNPU, RNF13, NSUN2, RARS1, UBE4B, RPS11, ITM2C, PIEZO1, TIMM9, CCT5, TAP2, HLTF, CSNK2B, RPS4X, TMEM106B, BCAP31, TOM1, FLOT1, NEDD8, RAB11FIP5, MYL12A, PKN2, LTA4H, CLTA, EFNB1, BUD23, RPS7, PPIA, ROR2, CSE1L, GOSR1, RRP1, HNRNPL, LBR, TBCA, MVP, COX6C, ALDH3A2, PML, PSMC5, OSBPL11, RPS12, PTTG1IP, NRSN2, SDCBP, RPL24, GRIPAP1, CBX5, TIMM10, JMJD6, SLC2A3, TUBA1C, MCL1, ELOC, BIRC6, VAMP3, RPS14, PHF2, RPL8, RPS3, NUDT21, NPC1, SART1, WRNIP1, TXNRD1, TCEAL4, GMPS, PTGES2, ADGRG1, USP13, MAT2A, CPD, RAP2B, SMAGP, UCHL5, ANP32E, ACSL4, CUL1, TALDO1, PCBP2, NUP58, PGK1, PSMB3, SFN, CAVIN1, RAB39A, TMUB2, NDFIP1, OGT, USP34, ATXN10, ATP6V1E2, MTHFS, TFAP4, UQCRFS1, TIMM8B, IPO5, GABARAP, XRCC6, NOMO3, RAN, PTBP1, ZMPSTE24, PSMB2, CD320, KLHL7, ITGA5, NUP37, TRIM25, PSMD14, HNRNPM, SCAMP2, CSTF3, NPM1, HNRNPA0, PODXL, BSG, CYP51A1, KHDRBS2, SLC12A4, SFPQ, DDX17, ABCG2, PRKAR2A, ATP1A1, USP9X, LTBR, EIF3I, ZNF132, EIF5A, DNAAF5, RTCB, LMBRD2, MCM4, CCT3, RHBDD3, EZR, UTP18, ARL6IP1, DNAJB6, RPL15, SET, SLC1A3, RAB7A, CLN3, NONO, AKR1C1, GIPC1, S100A6, RAP1A, CAD, RBCK1, VAMP8, UBE2T, SLC25A5, FSIP2, ASXL1, TXNIP, TRIM32, RAD23B, UGCG, AP2M1, APLP2, YWHAB, RNF185, KPNB1, FANCD2, PGD, RBM19, UCK2, RAB1A, GCN1, CRIM1, RPL3, SARAF, ACTL8, RPL12, SLC35B2, RPS17, IMPDH2, TSN, G3BP1, TUBA4A, PTRH2, CCAR1, RAB2A, RALY, STK11IP, SQSTM1, DDX47, SRSF7, TMEM87A, H2BC11, SPTB, PSMD5, JAK1, NUMA1, RNASEK, SLC7A2, POLR2B, UIMC1, PLCXD1, TRA2B, NUP155, LMNA, CUL5, ACSS2, LOC102724594, TRIM28, RRP12, RPS16, NAE1, GNAI2, RHOT2, YWHAG, PIP5K1C, DNAJB12, RTL8C, SLC6A9, DDX39A, YBX1, HNRNPF, CEP152, UBR5, ERCC6, GRB2, RBMX, ARF1, MOSPD1, LDHB, OLA1, SMCHD1, ATP2B4, ADH5, SCO1, MIB1, AKAP1, GNB2, DAG1, SLC27A2, RTN4, RDX, REEP5, PHGDH, ADAM9, NCAPG, LMBRD1, RPL13, RPS25, CMAS, PCNA, RPS9, CLCN7, PGRMC2, HNRNPAB, RPL18, RPGR, FSD1L, DDI2, HK2, STX3, RPL38, H4C1, PABPC4, OGFR, CCT7, OGA, ATP2B1, F11R, ANKFY1, PLPP3, SPRTN, DHRS3, SRSF1, ADAM17, RPS10, EEIG2, FSCN1, SLC16A3, TUBA1B, RECQL, PCGF6, SLC7A11, CYP1B1, PAK2, CA12, RPS24, FAF2, TMEM209, PSMG3, MACROH2A2, BAG6, HNRNPUL1, DEK, SLC4A11, THUMPD1, WDR74, BOLA2, NMRAL1, SUMO1, RNF114, IGF2BP3, BCOR, TELO2, DDIT4, FLII, PLPP2, ASS1, EPHA2, SLCO4A1, RPSA, MFSD1, YBEY, H2AC14, ZNF280C, RPAIN, VDAC1, SLC1A5, JOSD1, COXFA4, TKT, ABCB6, HSPB1, COPE, BTN2A1, PMVK, SRSF3, CHCHD3, ZNG1A, CISD1, RTL8B, RNPEP, MYH9, ADCY9, TOLLIP, LMNB1, SLC5A6, ABHD17C, RABEP2, BRI3BP, NDFIP2, PSAT1, TRAFD1, NSFL1C, SLC6A6, EGFR, DCK, PRPF6, UBFD1, SSB, MACROH2A1, RPL17, RPL21, S100A14, CLTB, EIF3A, RAD23A, PNP, PPM1G, SAP18, TCP1, RTL8A, NUP210, NOB1, ZFYVE28, PDCD6IP, NRAS, ADI1, ABHD17B, SEC22B, SLC15A4, CCDC50, YWHAQ, ACTN1, RMDN1, BZW1, NBR1, SLC43A1, MCAM, PRPF19, PSMD3, SLC16A1, QNG1, MCM3, VTI1A, RBBP7, ATP1B3, CETN2, ERH, PPP1CA, LDHA, MORF4L1, TUBB8, SLC39A6, GOLGB1, USP5, SERPINB6, PGRMC1, CLCN6, EIF3K, TFG, NUP160, RPS20, SNX3, CCDC77, HLA-A, H1-2, NUP85, AACS, GABPA, CDIP1, SMARCA5, BASP1, MYOF, SLC3A2, RPA1, AKAP9, APP, SMC4, KCTD10, METAP1, TMEM184C, MCM6, UNC45A, SLC1A4, RAB14, IFITM1, GAPDH, ANO6, NUP188, RNF149, CEP170, S100A10, NUP35, KIDINS220, BET1, RANGAP1, HNRNPK, SLC26A11, TRA2A, ELAC2, SLC46A1, DEGS1, CXCR4, PRMT5, SRSF2, TUBB, DNAJC11, GPR108, DHCR24, SMARCC1, UBA6, YWHAZ, PSME3, PFN2, RPL13A, CSDE1, TMT1A, PKM, RPL4, MICOS10, VAPA, RXRB, COX11, DIABLO, WDR36, HM13, YARS1, SEC61A2, FLT1, MICU3, ZFYVE16, PTGES3, ENO1, IFNGR1, COX7B, RABGEF1, WIZ, KPNA1, TMBIM6, VPS45, MPZL1, EPS15, NME1, MDN1, SGO1, MTCH2, SUV39H1, GNA11, ELAVL1, BAG2, ARL1, RAD21L1, HNRNPR, PPP2CA, TM7SF3, SNRPG, HDAC2, KCNK1, ITM2B, EHMT1, DSP, SF3B3, TMEM106C, SLC43A2, SF3B2, RNF168, NXF1, LPCAT1, HAT1, TRIM11, BRCC3, AFAP1, UBA1, TPM4, RTRAF, RAD18, ATXN3, PTP4A1, CDK1, SGMS2, CDC50A, SULT1A4, TOP2A, SLC4A2, ATP6V0A2, BIRC2, CHIC1, MYO1C, MAGOH, UBE2K, PFDN1, UBXN1, MAT2B, BUB3, UBA3, HTATIP2, HIP1R, CCT8, SKP1, SMC3, FADS1, GBP1, SLC25A11, EPPK1, RPS15, PCBP1, MTX1, RPS8, TBC1D31, CELF1, PTP4A2, UBAC1, ITGA6, ARL13B, SMC1A, TIMM8A, AHNAK, ITCH, RPLP0, MINDY2, VAMP7, RPLP2, IGF2BP2, PPP2R2A, DHX9, PSMA6, AKR1B1, UBQLN1, GDAP2, LACTB, CDK5, RIMOC1, ACTG1, LAPTM4A, ARL8A, C5orf15, TMEM192, ARF4, RPL6, KYNU, ACBD5, LRP8, PKP4, GNG12, TDP2, CDC73, ABHD3, MEAF6, PSMA2, ABCC1, ITGA3, ATAD1, EPN2, TUBG2, PSMD1, EIF4G2, DESI1, USP7, RPS2, SDC2, KIRREL1, RAD1, SLC6A15, MYBBP1A, F2R, CD151, PAICS, CEBPB, CTPS1, GINM1, APRT, DNAJA1, XPC, POLD1, RAD54L2, H1-5, CDHR2, RGPD1, HSP90AB1, PSMD10, SEC62, H2AZ2, CCT2, MED7, ERGIC3, SUMO2, GOLT1B, WLS, MORC3, EIF3B, EPS15L1, TMEM230, SRPRB, USP36, PUS1, CLDN7, MTA2, RPS15A, CBX3, RPL7, HSD17B12, SYNCRIP, HNRNPH2, TOPORS, MBLAC2, PODXL2, RPS6KA1, HERC1, ITGB1, TOP1, AUP1, CD276, DNAJA2, DHFR, EMD, SLC39A10, PFKFB3, TGFBR1, PLEC, COPZ1, DHRS1, TOMM7, PSMA1, USP22, COPS6, PCM1, ATP2C1, TCAF1, SCAMP3, BTBD3, KCNJ12, SURF4, XRCC5, RPL23, CCDC127, DDX3X, TOM1L2, PSMC2, PSMD13, RRAS2, H2BC21, RPL9, PSMA4, POLR2F, ESYT1, CLINT1, MED14, PSMC6, TFRC, CDA, PSMA3, PSMD4, IQGAP1, EEF1A1, GNAS, GOLGA7, DDR2, CYB5R1, FUNDC2, CYB5R3, FAS, NAA15, RFC1, MCM7, HDAC1, SLC38A1, OTUB1, POLR2A, RPL11, ALDH3B1, VDAC3, SAAL1, APEX2, ABCC2, PSMA7, ZC3H14, RBBP4, ZNF451, RPL26, YIPF4, UBE2M, MYC, PCLAF, HNRNPH1, VTI1B, SLC7A5, HSPA4, NEDD4, MCMBP, AP2S1, ICAM1, RPL30, VCP, SPTBN1, MSMO1, DNTTIP2, RAB42, H1-3, RPS3A, LANCL1, SLC20A1, WDFY1, SETDB1, INSRR, ADAM10, HSPA8, FDPS, RO60, PPP2R1A, CTNND1, BLOC1S1, EIF4A1, LGALS1, PCNX3, SLC30A1, SEC31A, RPL34, NUP98, NUCLEOLIN, RPL37, TMUB1, DNMT1, NUBP2, C5AR1, SGTA, OSMR, IER3IP1, VASN, DNAJB2, KIF23, ATL3, RAC1, SLC38A12, HSP90B1, SERINC1, UBE2D4, GDPD3, PEG10, PPP1R12A, PIP5K1A, EML3, RNF167, UBE2N, PABPC1, MATR3, YWHAE, RPL10A, TMEM63A, CPSF6, CSNK1G2, NNMT, MTHFD1, RPS23, FEN1, RBM14, NUP93, GNAI3, ANTXR1, HNRNPC, NEDD4L, NDUFA8, HGS, MSN, IGF2BP1, RAB10, PI4K2A, ACBD3, CYRIB, CLIC1, HSPBP1, SLC12A2, RCC2, ABCE1, AGTPBP1, CNNM3, NUP153, FBL, FLVCR1, RNF24, ALDOA, CCDC47, BAZ1B, GTF2I, PSIP1, ALG1, PBK, BAG1, CDC42SE1, NAA10, TXNL1, RPS18, TEX264, ABCA3, NGLY1, RSF1, RPL35A, UBE2A, RPN1, RER1, ALDH9A1, RACK1, WDR12, SMARCD2, CYB561, ASXL2, RSL1D1, CAPN15, SSBP1, SRP14, RPL7A, PFN1, TBC1D15, ANXA2, H2BC17, NME2, RPL28, UFD1, SRM, SLC38A2, H2AJ, LEO1, ARIH1, DNAJC13, TARDBP, SND1, DAZAP2, HNRNPA1, GNB1, TMEM127, FAM234A, S100A11, GSDME, STAT1, H1-4, ATP9A, HTATSF1, PCNP, MSH6, SLC44A1, EEF2, SP100, COMT, LARP6, PPID, RAB13, NUDCD2, EPB41L2, TPD52, NEURL4, RMDN3, SNRPN, SMARCE1, RPS6, RPS27A, SPCS1, ILF3, SRD5A1, SCAMP1, SFT2D2, CMBL, RAB21, TSPAN10, ATP2A2, VPS29, VDAC2, HNRNPA2B1, SLC38A5, NSD2, ABCG1, CALR, ILF2, AP2A2, ADRM1, MYO1B, PSMB5, LSS, SLC2A1, STEAP4, SDC4, MFAP3, NOP56, APOO, DCUN1D1, ATP6V1A, PSMD7, ITPR3, ASNS, SLC29A1, HUWE1, NASP, LRP1, TMEM59, TMEM165, VIM, SREBF1, NFATC3, HERC2, AIFM1, COPS2, RPL14, USP24, OSTM1, TRDN, H3C15, RPS27, PSMC1, SIRT1, TMEM205, AP1M1, GPRC5A, RNH1, RPL19, UBAP2L, TRIM47, TMPO, LAGE3, FASN, MRPL50, PSMD2, HNRNPA3, FXR1, XRN2, CAVIN3, UBAP1, TOMM20, XPR1, EEA1, SUMO3, H2AX, MAP1LC3A, IFI16, RPL18A, UBE2L5, ABCC3, ARCN1, HMGN2, BPTF, RNF5, DDB1, GART, CLDN1, HAX1, UBQLN2, OTULIN, CUL4A, ARMC6, RFC2, CCDC180, GNL3, HNRNPH3, LMNB2, UBXN7, LMAN1, CDYL, LAMTOR1, CASP9, HSPA1B, SLC39A14, RHOA, SLC12A7, AMD1, H2BC5, TPI1, MPG, UBIAD1, TMEM45A, ANP32B, ACTA1, ANKRD13A, CLTC, CALM3, TAOK3, USP28, PI4KA, CLIC4, MMP15, CLPTM1, S100P, SLC2A6, PGAM5, EPN1, SLC19A1, SYNGR2, RACGAP1, MGST3, IMMT, S100A4, H2AC6, BCL2L1, SHARPIN, AHCYL1, FAM162A, NUP205, TMEM51, MIX23, RPL32, BRAP, STX4, RYR2, EEF1G, GNG5, HSP90AA1, ZNRD2, CYB5B, RPL5, RUVBL2, SPART, CCT6A, AP2B1, TMEM41B, FKBP8, PSMB4, RAB11B, TECR, ARL6IP5, RTN3, ARL8B, PLEKHA6, TUBB4B, BORCS5, ATP6V0D1, DNAJC5, PTBP3, FAF1, MKRN2, CDK5RAP3, HSPD1, MYL6, STAM, PRKDC
Column: mmc4.xlsx-Normalized_quant_ubiquitome-Unnamed_4

Paper: PMC12478254
